Paper: PMC12022281
Gene lists read by software from the paper's tables and supplementary files (Rummagene). Names were converted to human gene symbols, whatever the organism studied; row order is not kept.

Column: 41467_2025_Article_58970.nxml-Table_2-Gene_symbol; 41467_2025_58970_MOESM7_ESM.xlsx-Supplementary_Data_5-Unnamed_5; 41467_2025_58970_MOESM8_ESM.xlsx-Supplementary_Data_6-Unnamed_5; 41467_2025_58970_MOESM10_ESM.xlsx-Supplementary_Data_8-Unnamed_5
Genes (31): ACP2, ADAM15, ARSG, CAMSAP1, CRTC2, CSN1S1, DENND1C, DGAT1, GARRE1, HERC6, IL17REL, IQANK1, MAPK15, MROH1, MROH2B, MSTO1, OXCT1, PIAS4, PIK3C2G, PPIA, PPP1R16A, PTK2, PTPMT1, PYCR3, RAB26, SPAG1, STAP1, STARD3, SULT1B1, TUBGCP5, WTIP

Column: 41467_2025_58970_MOESM3_ESM.xlsx-Supplementary_Data_1-Supplementary_Data_1_Twenty_four_SDV_described_in_vivo_and_associated_with_phenotypes_in_cattle
Genes (23): CD46, CDC45, CFAP119, DGAT1, EDA, EVC2, FBN1, FGD4, GALNT2, GNPAT, INCENP, ITGA6, LRP4, MFN2, MSTN, NCF4, PIGH, RABL2B, RNF11, SLC39A4, TSR2, UBE3B, WDR19

Column: 41467_2025_58970_MOESM4_ESM.xlsx-Supplementary_Data_2-Unnamed_4
Genes (7): ABCA4, ACADM, B9D1, DGAT1, F9, GNPAT, OXCT1

Column: 41467_2025_58970_MOESM4_ESM.xlsx-Supplementary_Data_2-Unnamed_6
Genes (5): ABCA4, ACADM, B9D1, F9, OXCT1

Column: 41467_2025_58970_MOESM5_ESM.xlsx-Supplementary_Data_3-Unnamed_5
Genes (105): ACP2, ADAM15, AMTN, ANP32E, ARHGEF11, ARSG, ASH1L, ATG13, ATG2B, C6, C7, CAMSAP1, CCDC154, COL5A2, CPSF1, CRTC2, CSN1S1, CXCL8, DAP3, DCK, DENND1C, DENND3, DGAT1, DGKZ, ENTREP3, ETV3, FBXO9, FDPS, GARRE1, GHR, GON4L, GPI, GRHL2, GSDMD, HERC6, HIBCH, HSD17B12, HSF1, IL17REL, INPP1, IQANK1, KCNN3, LONP1, LRRC71, MAP3K2, MAPK15, MDK, MROH1, MROH2B, MSTO1, MTA2, NOTUM, NRBP2, NXF1, ODAM, OPLAH, OXCT1, PAEP, PCYT2, PIAS4, PIK3C2G, PLEC, PLEKHA5, PPIA, PPP1R16A, PTK2, PTPMT1, PTPN13, PTPRJ, PYCR3, RAB13, RAB26, RHPN1, RPL37, SAFB2, SCAMP3, SCARB2, SIGLEC12, SLC4A4, SPAG1, SPTA1, STAP1, STARD3, SULT1B1, SULT1E1, TAF6L, TARS2, TBC1D22A, TBCD, TMC6, TMPRSS11D, TMPRSS11F, TNFSF9, TRIM46, TRMU, TTC38, TUBGCP5, UBA6, UBAP2L, UGGT1, VSTM1, WDR75, WTIP, YWHAZ, ZFAT

Column: 41467_2025_58970_MOESM6_ESM.xlsx-Supplementary_Data_4-Unnamed_5
Genes (117): A1BG, ABCB6, ALS2CL, AOX1, APOA2, ARHGAP4, ASL, ATG2B, ATP13A1, ATP13A2, B4GALNT3, BCL7B, BIRC7, BTBD16, C4BPA, CACNA2D2, CAMKK2, CBX7, CCNI, CD82, CDH23, CFAP161, CHRNA6, CLN8, CLPP, COL2A1, COL4A5, COL5A1, COPE, CPSF1, CRTC1, CSK, DBR1, DCLRE1C, DCXR, DDHD2, DDX54, DNAH14, DOCK6, DPH7, EHBP1L1, EIF4A3, EPHA4, ETV4, FBXO31, FHOD1, FREM1, GLB1L2, HERC3, HES7, HIP1R, HOOK3, HRG, HSF4, IFI27, IFT140, IL2, ITPRID1, KAT8, KCNAB3, KIF1C, KLHL21, LHPP, LZTR1, MACROD2, MAGED1, MED25, MICAL1, MPO, MTX3, MYBPC1, NCAPG2, NCOA2, NEB, NMNAT2, NOC3L, NSMAF, NT5C3B, PCIF1, PCNT, PDE2A, PEDS1, PHF1, PHLDB1, PIK3AP1, PIKFYVE, PPP1R1A, PRKCD, PROS1, PRR14L, RECQL4, RGS6, RHBDF2, ROCK2, SAMD4B, SEC14L2, SH2D1A, SLC34A3, SLC38A5, SLC4A11, SNAP91, SNX6, SORCS2, SPATA19, SPTA1, ST3GAL4, ST6GALNAC6, STXBP2, TCF3, TMEM106A, TMEM40, TRAPPC12, USP15, WDR64, ZMYND11, ZNF667, ZSWIM8

Column: 41467_2025_58970_MOESM13_ESM.xlsx-Sup_Figure_6a_b_c_d_e_f_g-Unnamed_4
Genes (6): ACADM, B9D1, DGAT1, F9, GNPAT, OXCT1
